Paper: PMC11141058
Source: Rummagene, which extracts columns of genes from supplementary tables. Genes are given as human symbols even where the study used another organism, and not in the table's order.

Column: 12864_2024_10433_MOESM6_ESM.docx-0-GeneSym
Genes (6): MT-ATP6, MT-CO1, MT-ND2, MT-ND4, MT-ND5, MT-ND6
